Paper: PMC5058768
Source: Rummagene, which extracts columns of genes from supplementary tables. Genes are given as human symbols even where the study used another organism, and not in the table's order.

Column: oncotarget-07-31429-s002.xls-Sheet1-Unnamed_10
Caption: described in Table 1. All p-values of individual gene from ProxyGeneLD are described in **Supplementary Table 1**
Genes (2251): A1BG, AADACL3, AAMDC, AAR2, AARS2, ABCA10, ABCA5, ABCB10, ABCB9, ABCC10, ABCC5, ABCF2, ABCG5, ABHD12B, ABHD16A, ABHD3, ABI3, ABITRAM, ABRAXAS2, ACAA1, ACACA, ACAD8, ACIN1, ACOT4, ACOT6, ACRBP, ACSBG1, ACSL5, ACSM6, ACTMAP, ACTR6, ADA, ADAMTS4, ADAT2, ADCK2, ADORA2A, ADPRM, ADRM1, ADSL, AFG2B, AGAP2, AGBL2, AGBL5, AGO1, AGO3, AGPAT1, AHRR, AIP, AIRE, AK2, AKAP3, AKAP5, AKIP1, AKNA, AKR1A1, AKT2, AKTIP, ALAS1, ALDH18A1, ALDH1L1, ALDH3B1, ALDH6A1, ALDH8A1, ALG2, ALKAL2, ALKBH4, ALMS1, ALX3, AMBP, AMD1, AMFR, AMHR2, AMPD2, AMY2B, ANAPC10, ANAPC2, ANGPTL1, ANGPTL7, ANKRA2, ANKRD36B, ANKRD53, ANKRD9, ANLN, ANO10, ANO8, ANP32B, ANP32E, AP3S2, AP4E1, APC, APEH, APH1A, API5, APLNR, APLP1, APMAP, APOBEC3D, APOBEC3F, ARFIP2, ARG1, ARHGAP12, ARHGAP17, ARHGAP27, ARHGAP30, ARHGAP32, ARHGEF2, ARHGEF39, ARID1A, ARID3C, ARID4B, ARID5A, ARL13B, ARL6IP1, ARL6IP6, ARMC1, ARMC10, ARPC1B, ARPC5, ARTN, ARV1, ASB10, ASCL3, ASPH, ASPNAT, ATAD5, ATF7, ATG14, ATG3, ATL1, ATL3, ATP1A3, ATP5PB, ATP5PD, ATP5PF, ATP6V0B, ATP6V0E2, ATP6V1G2, ATP8A1, ATPAF1, ATXN7, ATXN7L2, AUNIP, B3GALNT1, B3GNT8, B4GALNT1, B4GALT3, BABAM1, BACC1, BACE2, BAHD1, BARX1, BATF2, BBOF1, BCAP29, BCCIP, BCKDK, BCL2L14, BCL2L2, BCL7A, BCL7B, BCO2, BDP1, BHMT2, BICDL1, BIN3, BLCAP, BLOC1S5, BLTP3B, BLZF1, BMP8A, BMP8B, BNIP3, BNIP3L, BRD9, BRF1, BRF2, BRIP1, BRME1, BRSK1, BSN, BTBD10, BTBD6, BTBD7, BTF3L4, BTG4, BTLA, BTN1A1, BUB3, BUD23, BYSL, C10orf53, C11orf16, C11orf52, C11orf65, C11orf68, C11orf71, C12orf57, C12orf60, C14orf119, C16orf86, C17orf67, C17orf75, C18orf21, C19orf18, C19orf33, C19orf47, C19orf53, C1QTNF5, C1S, C1orf162, C1orf226, C1orf50, C1orf54, C2orf66, C2orf69, C3orf38, C3orf62, C6, C6orf15, C7, C8G, CA1, CA11, CA13, CA14, CA3, CA9, CACNB3, CACYBP, CALHM4, CALHM5, CALM2, CAMSAP3, CAND2, CAPRIN1, CAPS2, CAPSL, CARD16, CARD6, CASP1, CAST, CATSPER3, CATSPER4, CC2D2B, CCAR1, CCAR2, CCDC107, CCDC112, CCDC122, CCDC13, CCDC152, CCDC181, CCDC183, CCDC186, CCDC32, CCDC62, CCDC80, CCDC97, CCHCR1, CCN5, CCNB1IP1, CCNDBP1, CCNH, CCNJ, CCT3, CCT6B, CCT8, CD160, CD200R1, CD200R1L, CD300A, CD300LD, CD302, CD40, CD52, CD63, CDC20B, CDC23, CDC42, CDCA4, CDH3, CDIP1, CDK11A, CDK11B, CDKL2, CDKN2C, CEACAM3, CELF1, CELSR3, CENPL, CENPQ, CEP192, CEP41, CEP44, CEP76, CEP85, CERS5, CERT1, CFAP107, CFAP263, CFAP44, CFAP57, CFAP65, CFHR2, CFHR3, CFI, CFL1, CGRRF1, CHAD, CHAMP1, CHAT, CHCHD4, CHCHD5, CHEK2, CHFR, CHKA, CHKB, CHST13, CHST6, CHUK, CIAO2A, CIAPIN1, CIB3, CIMIP2C, CINP, CIP2A, CIRBP, CISD1, CISD2, CKAP2, CKAP5, CKB, CKMT1A, CLBA1, CLCN3, CLCNKA, CLCNKB, CLDN11, CLDN4, CLEC3B, CLEC5A, CLNS1A, CLPSL1, CLVS1, CNBD2, CNIH1, CNIH4, CNKSR1, CNOT12, CNOT8, CNP, CNPPD1, CNTNAP1, COASY, COG4, COG8, COL10A1, COL12A1, COL17A1, COL19A1, COL5A2, COL9A1, COLGALT2, COPE, COQ2, COQ8B, COQ9, COX14, COX20, COX4I1, COX4I2, COX5B, COX6B1, COX8C, CPA5, CPEB3, CPLX3, CPSF2, CPT1B, CPT2, CR1, CR1L, CRB1, CRIPT, CRTAP, CRTC1, CRYBA1, CRYBA4, CRYBB1, CRYBG2, CRYM, CRYZ, CSDE1, CSF2, CSGALNACT2, CSRNP3, CST7, CST8, CTC1, CTDNEP1, CTNNA1, CTNNAL1, CTNND1, CTRB1, CTRB2, CTSZ, CUEDC2, CWC15, CWC27, CWF19L1, CXCR6, CYB5D1, CYP1A2, CYP2C19, CYP2C9, CYP3A7, CYP4F11, DARS2, DBN1, DBNDD1, DBNL, DBP, DCAF10, DCAF16, DCAKD, DCHS1, DCP1A, DCP2, DCPH1, DCTN5, DCTN6, DCUN1D2, DCUN1D5, DDIAS, DDIT3, DDN, DDRGK1, DDT, DDX19A, DDX23, DDX24, DDX27, DDX49, DECR2, DEFB108B, DEFB116, DEFB119, DEFB124, DENND1B, DENND5A, DES, DGKD, DGKE, DHDDS, DHRS11, DHX29, DHX32, DHX8, DIMT1, DIP2B, DLGAP5, DLK2, DMGDH, DMRTC2, DMXL2, DNAAF1, DNAAF10, DNAH12, DNAH3, DNAH7, DNAI2, DNAJB11, DNAJC12, DNAJC18, DNAJC2, DNAJC27, DNAJC3, DNAJC30, DNPEP, DNTTIP1, DNTTIP2, DOCK1, DOCK2, DOCK7, DOK4, DPF2, DPH1, DPH3, DPM2, DRAP1, DRC2, DRC4, DSC1, DSC2, DSG3, DSG4, DSTYK, DTD1, DTL, DTX2, DTX3, DUOX1, DUOXA1, DUS2, DUS4L, DUSP14, DUSP7, DYDC2, DYNC2H1, DYNC2LI1, DYNLT2, DYRK1B, DYRK4, DZANK1, DZIP3, EAF1, EBI3, EBNA1BP2, EDC3, EEF1AKMT1, EEF1AKMT2, EEIG1, EFCAB13, EFCAB14, EFNA1, EFR3B, EI24, EIF2A, EIF4G1, EIF6, ELAVL1, ELF2, ELMO3, ELMOD2, ELN, ELOA2, ELP2, EMC10, EMC8, EMC9, EMILIN1, EMP3, ENKD1, ENPP4, ENPP5, ENSA, EPB41, EPB41L1, EPB42, EPHA10, EPO, EPX, ERAL1, ERAP1, ERCC3, ERCC6, ERG28, ERGIC2, ERH, ERMAP, ERMARD, ERN2, ERP44, ESCO1, ETF1, ETFDH, ETV2, ETV4, ETV7, EXO5, EXOSC10, EXOSC2, EXOSC3, EXOSC5, EXOSC7, EXTL1, EXTL2, EZH1, FAAH, FAF1, FAM111A, FAM114A1, FAM114A2, FAM131C, FAM133B, FAM151B, FAM162A, FAM169A, FAM174C, FAM193A, FAM216A, FAM219B, FAM32A, FAM3C, FAM53C, FANCA, FANCD2, FANCD2OS, FANCI, FAR2, FASTKD3, FASTKD5, FAT2, FAXDC2, FBL, FBXL13, FBXO10, FBXO33, FBXO34, FBXO4, FBXO5, FBXO8, FBXW5, FCAMR, FCGR3A, FCGR3B, FCHO1, FCHO2, FCRLA, FCRLB, FEN1, FETUB, FEZ1, FGA, FGB, FGF18, FHIP1B, FHIP2B, FHL5, FIGNL2, FILIP1, FIP1L1, FITM1, FIZ1, FKBP10, FLAD1, FLG, FLVCR1, FMNL2, FMO1, FMO4, FNTA, FNTB, FOXE1, FOXL2, FOXL2NB, FPGT, FRRS1L, FSCN1, FUT7, FXYD1, G3BP2, GABARAP, GABPA, GALNT3, GALNT4, GALT, GARIN3, GARIN5A, GARRE1, GAS2L1, GATAD2A, GATM, GBP2, GBP4, GBX1, GCFC2, GCLM, GCN1, GCNT7, GDAP1L1, GDF1, GDPD1, GDPD3, GDPD4, GEMIN4, GFM2, GGA1, GGA3, GGNBP2, GGPS1, GGT6, GHRL, GIGYF2, GIMAP4, GIMAP6, GINS2, GJA9, GJB7, GLB1, GLDN, GLIPR1, GLIPR1L1, GLOD4, GLS, GLUL, GLYATL1, GMCL1, GMEB1, GNGT2, GNRH1, GOLGA2, GOLGA3, GORASP2, GPALPP1, GPATCH3, GPI, GPR108, GPR151, GPR161, GPR180, GPR22, GPR63, GPRC5C, GPS1, GPX5, GPX6, GRIN3B, GRPEL2, GSDMB, GSE1, GSPT1, GSTCD, GSTM4, GSTO1, GSTO2, GSTP1, GSTT2, GSTZ1, GTF2A1, GTF2A1L, GTF2B, GTF2E2, GTF2F2, GTF2H1, GTF3C6, GTPBP3, GTPBP4, GUCA1B, GUCD1, GYS2, GZMA, H2AC1, H2AJ, H2AZ2, H2BC1, H2BC21, H2BC9, H3C1, H3C12, H3C7, H3C8, H4C16, H4C2, H4C8, HBS1L, HCAR1, HCAR2, HCRTR1, HDHD2, HECTD3, HELLS, HEMK2, HEPACAM2, HERC1, HERC4, HEXIM2, HEY2, HGSNAT, HIGD1A, HILPDA, HIPK3, HIPK4, HLA-E, HMGCL, HMGN2, HMGN4, HMOX2, HMX2, HNRNPA0, HNRNPA1, HNRNPM, HNRNPU, HNRNPUL1, HOATZ, HP1BP3, HPD, HPR, HPS5, HPSE, HRG, HRNR, HS3ST6, HSD11B1L, HSD17B8, HSF5, HSPA9, HSPB6, HSPB7, HSPE1, HTR3D, HYAL1, ICMT, ID1, IDH3A, IDI1, IDNK, IER3IP1, IFI35, IFI6, IFNA16, IFNA21, IFNA4, IFNA8, IFNE, IFNL2, IFNL3, IFT122, IFT52, IFT74, IGFLR1, IGHMBP2, IHH, IKBKB, IL12B, IL17B, IL17RC, IL17RE, IL18, IL3, IL36A, IL36B, IL36G, IL36RN, IL4, IL7R, ILF2, ILF3, IMMT, IMPA1, IMPDH2, ING4, INPP5B, INPP5F, INS, INS-IGF2, INSL4, INSL6, INSYN2A, INTS12, INTS2, INTS7, INVS, IQCC, IQCF2, IQCF3, IQUB, IRAK1BP1, IRAK4, IRF5, IRF6, IRF9, ISCA2, ISG20L2, ISLR, ITGA1, ITGA2, ITK, ITPA, ITPKC, IWS1, JMJD6, JMJD8, JOSD2, JPH2, JPT1, KANSL3, KAT7, KAT8, KATNAL2, KATNB1, KBTBD4, KCNE1, KCNJ13, KCNK15, KCNK6, KCTD2, KCTD20, KCTD4, KCTD9, KDM3B, KDM4D, KHDC4, KHK, KIAA1191, KIAA1328, KIF12, KIF18A, KIF20B, KIF23, KIF2A, KIF5A, KIF5B, KIFC1, KIFC3, KIRREL2, KLC2, KLHDC2, KLHL10, KLHL11, KLHL12, KLHL21, KLHL26, KLHL41, KLHL9, KLK8, KLK9, KLLN, KLRC1, KLRC2, KNDC1, KPNA1, KRR1, KRT12, KRT15, KRT19, KRT20, KRT222, KRT24, KRT28, KRT37, KRT6B, KRT75, KRT83, KRT86, KRTAP10-10, KRTAP10-3, KRTAP10-7, KRTAP10-8, KRTAP12-2, KRTAP12-3, KRTAP12-4, KRTAP17-1, KRTAP5-8, KRTAP5-9, KRTAP9-2, KRTAP9-4, KRTCAP2, LACC1, LAMTOR5, LAP3, LARS1, LCE1A, LCE2B, LCE2C, LCE2D, LCE4A, LCE6A, LDAF1, LEMD3, LEPROTL1, LETMD1, LGALS3, LGI4, LHCGR, LHFPL5, LIAS, LILRB3, LIMA1, LIMK1, LIMK2, LIMS2, LIN54, LIN9, LMAN1L, LMAN2, LMNB2, LNP1, LONP2, LPXN, LRFN4, LRGUK, LRIT3, LRP2BP, LRP4, LRP6, LRRC14, LRRC17, LRRC18, LRRC19, LRRC34, LRRC39, LRRC40, LRRC41, LRRC45, LRRC49, LRRC75A, LRRFIP2, LRRIQ3, LRRTM2, LRWD1, LSM11, LSM12, LSM14B, LST1, LTB, LTN1, LY6G6C, LY75, LYNX1, LYPD5, LYSET, M6PR, MAB21L3, MACF1, MACO1, MAEA, MAGOH, MAJIN, MAK16, MAMDC4, MAML1, MAN1B1, MAN2A2, MANEAL, MAP1S, MAP2, MAP3K1, MAP3K12, MAP3K2, MAP3K6, MAP3K7CL, MAPK15, MAPK3, MAPRE3, MARS2, MAST2, MATCAP2, MAX, MBD4, MBOAT4, MBTD1, MC1R, MCC, MCCC2, MCEE, MCL1, MCMBP, MCOLN2, MCOLN3, MCRS1, MDH2, MDM4, MED12L, MED20, MED23, MED28, MED9, MEF2B, METTL15, METTL18, METTL25B, METTL27, METTL2B, METTL6, MFAP1, MFAP3, MFSD11, MGAT4B, MGME1, MGRN1, MIA, MIA2, MIMS1, MIPEP, MIXL1, MKNK1, MKRN2, MLANA, MLEC, MLH1, MLST8, MLXIP, MMACHC, MMP14, MMP27, MMP8, MMUT, MNMIP1, MNS1, MOAP1, MOB3C, MORC2, MPC2, MPHOSPH10, MPI, MPO, MPP4, MRC1, MREG, MRGBP, MRGPRX3, MRM3, MROH2B, MRPL19, MRPL21, MRPL24, MRPL28, MRPL32, MRPL33, MRPL36, MRPL40, MRPL46, MRPL48, MRPL52, MRPL58, MRPS10, MRPS11, MRPS14, MRPS15, MRPS2, MRPS25, MRPS31, MRPS6, MRPS7, MS4A12, MS4A13, MS4A3, MSL2, MTERF4, MTF1, MTFMT, MTFR1, MTFR1L, MTMR4, MTPN, MTRF1L, MTRR, MUC1, MUC5AC, MUC5B, MUS81, MYBBP1A, MYD88, MYL6, MYL9, MYNN, MYO7B, MYORG, N4BP2L1, N4BP2L2, NAA38, NADK2, NAGLU, NAGS, NANOS3, NANS, NAP1L1, NAPA, NAPRT, NAPSA, NAT10, NAT9, NBEAL2, NBPF1, NBPF10, NBR1, NCAPG, NCBP1, NCBP2, NCF2, NCK1, NCOA5, NCOA7, NDST3, NDUFA5, NDUFA7, NDUFAF4, NDUFB1, NDUFB10, NDUFB2, NDUFS3, NDUFS6, NDUFS8, NDUFV1, NECAB1, NECAB3, NEK1, NELFCD, NEMF, NEU1, NFAT5, NFATC3, NFATC4, NFE2, NFKBIE, NGLY1, NHEJ1, NHERF1, NHLRC3, NIP7, NIPSNAP2, NIT2, NLRC3, NLRC4, NMBR, NME1, NME1-NME2, NME5, NMS, NMT1, NMU, NNAT, NOA1, NOB1, NOCT, NOL12, NOTCH4, NPC1, NPC2, NPEPPS, NPM1, NR1H2, NR1I3, NR2C2, NRAS, NRBP2, NSF, NSG1, NSL1, NT5C3B, NT5DC1, NT5E, NTAN1, NUBP2, NUDC, NUDT17, NUDT18, NUFIP1, NUFIP2, NUP133, NUPR1, NUTF2, NXT1, OAZ2, ODAD4, OGFOD1, OGFR, OIT3, OOSP2, OPA3, OPRD1, OPTC, OR10A2, OR10A4, OR10A5, OR10AD1, OR10H4, OR10Q1, OR10R2, OR10W1, OR10X1, OR13C2, OR13C5, OR13C8, OR13C9, OR1E1, OR1F1, OR1S1, OR1S2, OR2A25, OR2A5, OR2C1, OR2F1, OR2F2, OR2L13, OR2L2, OR2M4, OR2M7, OR2T33, OR2T6, OR4B1, OR4X2, OR52B2, OR52E4, OR52I2, OR52N1, OR52N4, OR56A3, OR5B17, OR5B3, OR5H1, OR5H14, OR5H2, OR5H6, OR5K3, OR5K4, OR5P2, OR5P3, OR6A2, OR6C1, OR6C3, OR6C65, OR6C70, OR6C74, OR6K2, OR8B3, OR9K2, ORAI1, OS9, OSBP, OSBP2, OSBPL10, OSBPL2, OSCP1, OSER1, OSMR, OTOF, OTUB2, OTUD3, OTUD4, OVCA2, OXCT1, OXSM, P2RY12, P2RY6, PA2G4, PABPN1, PACC1, PAFAH2, PALM2AKAP2, PANK1, PARP2, PASK, PATL1, PAX3, PBX2, PCCB, PCDHB2, PCDHB3, PCDHB4, PCDHB5, PCLAF, PCNP, PCP2, PDAP1, PDC, PDCD2, PDCD2L, PDCD6, PDCL2, PDE6G, PDLIM1, PDLIM2, PDXDC1, PDZK1, PECR, PEDS1, PEDS1-UBE2V1, PEF1, PEG3, PEX11A, PEX3, PEX7, PFAS, PFKFB2, PFKL, PFN4, PGAM2, PGAP1, PGAP6, PGBD3, PGGT1B, PGP, PHC1, PHC2, PHF1, PHF19, PHIP, PHLDA1, PHLDB2, PHLDB3, PHOSPHO2, PIERCE1, PIGN, PIGP, PIGR, PIH1D2, PIK3C2B, PIK3R3, PIP4P2, PITHD1, PITPNB, PITX1, PITX3, PIWIL2, PKD1, PKD2L2, PKIG, PKN2, PLA2G12B, PLA2G2E, PLA2R1, PLAAT5, PLCD3, PLCXD2, PLD3, PLEKHB2, PLEKHG4, PLEKHM1, PLIN4, PLPP1, PLPP6, PLSCR3, PM20D1, PM20D2, PMPCB, PNKD, PNO1, PNPLA3, PNPO, PNPT1, POC1A, POC1B, POFUT3, POGLUT3, POGZ, POLB, POLG, POLI, POLK, POLN, POLR1B, POLR1C, POLR1E, POLR2B, POLR2C, POLR3B, POLR3C, POLR3D, POLR3F, POMGNT1, POMT1, POMT2, POMZP3, POU2AF2, PPAN, PPAN-P2RY11, PPIA, PPIB, PPID, PPIE, PPIH, PPIL2, PPL, PPM1L, PPOX, PPP1R1B, PPP1R7, PPP1R8, PPP2R2A, PPP2R2D, PPP2R5A, PPP4R2, PPP4R3B, PPT2, PPTC7, PRDM12, PRDM4, PRDX5, PRELID3A, PRELP, PRH2, PRICKLE4, PRKAG1, PRM1, PRM2, PROS1, PROSER1, PROSER3, PRPF19, PRPF3, PRPF40A, PRPF40B, PRPF6, PRR11, PRR13, PRR15L, PRR3, PRR5, PRR7, PRRC2A, PRSS12, PRSS21, PRSS54, PRXL2A, PSENEN, PSG4, PSG5, PSMA2, PSMA5, PSMA7, PSMB8, PSMC2, PSMC3IP, PSMC4, PSMC6, PSMD11, PSMD13, PSMD2, PSMD4, PSMD9, PSMG2, PSPH, PTAFR, PTCD3, PTEN, PTGDR2, PTGES2, PTGR1, PTGS2, PTH, PTPDC1, PTPN1, PTPN23, PTPRJ, PTRH2, PTTG1, PUF60, PUS7L, PVRIG, PWP1, PXN, PXT1, PYCR3, PYGL, PYGO2, PYY, R3HDML, RAB11FIP1, RAB11FIP3, RAB1B, RAB2B, RAB30, RAB35, RAB4A, RAB4B, RAB6A, RABAC1, RABIF, RAC3, RAET1E, RAET1G, RAF1, RALGPS2, RANBP10, RANBP3L, RANBP6, RASA1, RASD1, RASGEF1A, RASGRP1, RASL10A, RASL10B, RASL12, RBBP4, RBBP9, RBFA, RBIS, RBKS, RBL2, RBM27, RBM42, RBM48, RBM4B, RBM7, RBPMS, RBPMS2, RCAN1, RCCD1, RCE1, RCHY1, RCOR3, RDH5, RECQL4, RECQL5, RELA, RELCH, RELT, REM1, RETREG2, REX1BD, RFFL, RFNG, RFTN1, RFX4, RFXANK, RGS14, RHBG, RHCE, RHD, RHEBL1, RHOQ, RIC8B, RICTOR, RIGI, RILP, RIN1, RING1, RIPK3, RIPOR3, RIT1, RLF, RMC1, RMDN1, RMND1, RNASEK, RND2, RNF111, RNF139, RNF175, RNF181, RNF185, RNF207, RNF216, RNF26, RNF31, RNFT1, RNMT, RNPC3, ROCK2, RPA2, RPL12, RPL14, RPL17, RPL18, RPL21, RPL26L1, RPL31, RPL32, RPL36, RPL9, RPLP1, RPLP2, RPRD1A, RPRD2, RPS15A, RPS25, RPS26, RPS28, RPS3A, RPS6KB2, RPS9, RPSA, RRAGC, RRM2B, RSAD1, RSF1, RSL1D1, RTF2, RTN3, RUNDC1, RUSC1, RXFP4, S100A1, S100A10, S100A13, SAAL1, SACK1C, SACK1H, SAFB, SAFB2, SAMD10, SAMD8, SAMM50, SAP18, SAP30BP, SAPCD1, SAPCD2, SARAF, SAV1, SBNO1, SCARF1, SCFD2, SCN8A, SCNN1D, SCNN1G, SCO2, SCRN2, SCYL3, SDHC, SDS, SDSL, SEBOX, SEC61B, SECTM1, SEH1L, SELENBP1, SELENOP, SENP1, SENP5, SERF2, SERINC4, SERP1, SERPINA11, SERPINA9, SERPINB12, SERPINB13, SERPINF1, SESN2, SETD9, SF3B3, SF3B4, SF3B6, SFPQ, SFR1, SFRP2, SFT2D3, SFTPB, SGK2, SGSM3, SH2D1B, SH2D2A, SH2D5, SH3BGRL3, SH3BP1, SH3D19, SH3YL1, SHE, SHISA3, SHROOM1, SIAH1, SIMC1, SIPA1, SIRT3, SKA3, SKIDA1, SKIL, SLA, SLC16A4, SLC17A1, SLC17A3, SLC22A15, SLC22A9, SLC23A1, SLC23A3, SLC25A1, SLC25A15, SLC25A22, SLC25A25, SLC25A27, SLC25A29, SLC25A38, SLC25A45, SLC25A51, SLC26A4, SLC26A6, SLC27A5, SLC29A2, SLC2A9, SLC30A2, SLC30A6, SLC30A7, SLC35A3, SLC35A5, SLC35B4, SLC35D3, SLC35G2, SLC36A1, SLC36A2, SLC36A3, SLC39A10, SLC39A6, SLC39A9, SLC41A1, SLC41A3, SLC44A2, SLC46A2, SLC4A3, SLC5A11, SLC5A3, SLC66A3, SLC71A2, SLC8A2, SLC9D1, SLFN14, SLTM, SLU7, SLX4, SMARCAD1, SMARCD3, SMIM8, SMR3A, SMR3B, SMYD4, SNAPIN, SNED1, SNRK, SNRNP27, SNRNP40, SNRPA, SNRPD3, SNTA1, SNX1, SNX14, SNX25, SNX30, SNX5, SOFU1, SORBS3, SORT1, SOWAHA, SP1, SP6, SPAG4, SPATA6L, SPG21, SPHK1, SPHK2, SPI1, SPICE1, SPINK7, SPINK9, SPIRE1, SPRR2D, SPRR4, SPRYD3, SPTA1, SPTBN2, SPX, SRARP, SRD5A3, SREK1IP1, SRP19, SRP68, SRPK1, SRSF1, SRSF11, SRSF12, SSC4D, SSMEM1, SSR2, SSU72, ST3GAL2, STAM2, STAP1, STARD3, STARD3NL, STARD6, STAT1, STAT3, STAT5A, STK11IP, STK16, STK38, STKLD1, STON1, STON1-GTF2A1L, STON2, STPG4, STRA6, STRIP1, STT3B, STUB1, STX18, STXBP2, STYX, STYXL1, SUDS3, SUGP2, SULT1A2, SUPT5H, SURF4, SWI5, SYNC, SYNM, SYPL2, TAC4, TACC3, TAF1C, TAOK3, TAP1, TARBP2, TARP, TARS3, TAS2R14, TATDN1, TATDN2, TATDN3, TBC1D12, TBC1D15, TBC1D8, TBCCD1, TBCD, TBL2, TBL3, TBP, TBX15, TCERG1, TCF12, TCIRG1, TCP11L1, TCP11L2, TCTN1, TCTN3, TDRD1, TDRD10, TDRD6, TEDDM1, TEFM, TET1, TEX14, TEX261, TEX55, TEX9, TFAP2E, TFCP2, TFR2, TG, TGDS, TGFBI, TGIF2, THAP10, THAP3, THAP6, THAP9, THBS3, THEM4, THEM6, THEMIS2, THG1L, THOC7, THRAP3, THYN1, TICAM2, TIGD3, TIMM10, TIMM10B, TIMM13, TIMM29, TIMM44, TIMM50, TIPE3, TKT, TLCD3A, TLK1, TLR6, TLR9, TM2D3, TMBIM1, TMCC2, TMED7, TMEM101, TMEM109, TMEM120B, TMEM129, TMEM132A, TMEM141, TMEM143, TMEM150A, TMEM161A, TMEM165, TMEM170A, TMEM183A, TMEM209, TMEM220, TMEM222, TMEM234, TMEM237, TMEM240, TMEM245, TMEM256, TMEM258, TMEM259, TMEM41B, TMEM43, TMEM50A, TMEM9B, TMPRSS5, TNIP2, TNPO1, TNPO3, TNS2, TOB1, TOPORS, TOR1AIP1, TOR1AIP2, TOX4, TP53AIP1, TP53I3, TPGS2, TPH2, TPM2, TPP1, TPRKB, TPRN, TRAF1, TRAF2, TRAF4, TRAF5, TRAF6, TRAPPC2L, TRAPPC4, TRIM15, TRIM26, TRIM27, TRIM34, TRIM6-TRIM34, TRIM61, TRIM63, TRIM68, TRIOBP, TRIP10, TRMO, TRMT10B, TRMT10C, TRMT112, TRMT61A, TRPC7, TRPV6, TSC2, TSEN15, TSFM, TSLIG1, TSLIG3B, TSPAN10, TSPEAR, TSPO2, TTBK2, TTC13, TTC17, TTC23, TTC3, TTLL2, TTLL5, TTYH2, TUBB3, TUBG2, TXNDC12, TXNDC5, TXNL4A, TXNL4B, TYMP, TYW3, TYW5, U2AF1L4, UBA2, UBA52, UBA6, UBALD1, UBAP1, UBAP2, UBD, UBE2C, UBE2D1, UBE2D3, UBE2J2, UBE2L6, UBE2O, UBE2R2, UBLCP1, UBN1, UBOX5, UBQLN1, UBQLN4, UBR1, UBR5, UBXN11, UCK1, UCP1, UFL1, UGGT2, UGT1A10, UGT1A8, UGT2A1, UGT2A2, UNC119B, UNC45A, UNC5CL, UNC80, UNC93A, UPB1, UPF3A, UPK1B, UPK3B, UQCRH, UROC1, UROD, USF1, USHBP1, USP1, USP12, USP3, USP31, USP39, USP40, USP49, USP6, UTP15, UTP18, UTP25, UVSSA, VASP, VENTX, VEZF1, VN1R2, VPS33B, VPS36, VPS37B, VPS50, VTA1, VTN, WARS2, WBP11, WDCP, WDFY4, WDR1, WDR26, WDR75, WDR83, WDR83OS, WDR93, WFIKKN2, WHRN, WIF1, WNK2, WNT10B, WNT16, WNT3, WNT4, WWP1, XAB2, XCR1, XPA, XPO4, XRCC1, YBX1, YIPF2, YIPF3, YJEFN3, YJU2, YOD1, YPEL1, YTHDF2, YY1, ZACN, ZBTB1, ZBTB17, ZBTB26, ZBTB32, ZBTB45, ZBTB6, ZBTB8A, ZCCHC17, ZDHHC11, ZDHHC18, ZDHHC5, ZDHHC6, ZFAND1, ZFAND2B, ZFP90, ZFP91, ZFYVE16, ZIM2, ZMPSTE24, ZNF121, ZNF132, ZNF155, ZNF169, ZNF174, ZNF181, ZNF2, ZNF200, ZNF212, ZNF221, ZNF222, ZNF223, ZNF224, ZNF225, ZNF230, ZNF232, ZNF248, ZNF25, ZNF256, ZNF266, ZNF276, ZNF280D, ZNF283, ZNF284, ZNF304, ZNF324, ZNF324B, ZNF362, ZNF382, ZNF383, ZNF404, ZNF418, ZNF430, ZNF431, ZNF446, ZNF45, ZNF461, ZNF470, ZNF471, ZNF483, ZNF493, ZNF514, ZNF524, ZNF527, ZNF543, ZNF551, ZNF552, ZNF559, ZNF560, ZNF566, ZNF567, ZNF569, ZNF585B, ZNF586, ZNF595, ZNF599, ZNF606, ZNF613, ZNF619, ZNF649, ZNF654, ZNF671, ZNF677, ZNF683, ZNF684, ZNF687, ZNF69, ZNF708, ZNF718, ZNF747, ZNF750, ZNF763, ZNF768, ZNF776, ZNF780B, ZNF783, ZNF79, ZNF821, ZNF862, ZNFX1, ZPBP2, ZSCAN22, ZSCAN25, ZSCAN4, ZSCAN9, ZW10
